Paper: PMC8206634
Gene lists read by software from the paper's tables and supplementary files (Rummagene). Names were converted to human gene symbols, whatever the organism studied; row order is not kept.

Column: Data_Sheet_1.DOCX-0-ABCC9
Caption: (Martin et al., 2019) was used to filter variants in known skeletal dysplasia genes (**Supplementary Table S1**)  Click here for additional data file
Genes (49): ACAN ACP5 ACVR1 ADAMTS10 ADAMTS17 ADAMTSL2 AGA AGPS ALG12 ALG3 ALG9 ALPL ALX1 ALX3 ALX4 AMER1 ANKH ANKRD11 ANO5 ANTXR2 ARHGAP31 ARL6 ARSB ARSL ASXL1 ASXL2 ATP6V0A2 ATP7A B3GALT6 B3GAT3 B3GLCT B4GALT7 BBS1 BBS10 BBS12 BBS2 BBS4 BBS5 BBS7 BBS9 BHLHA9 BMP1 BMP2 BMPER BMPR1B C2CD3 CA2 CANT1 CFAP410

Column: Data_Sheet_1.DOCX-0-CASR
Caption: (Martin et al., 2019) was used to filter variants in known skeletal dysplasia genes (**Supplementary Table S1**)  Click here for additional data file
Genes (49): CC2D2A CCDC8 CDC45 CDH3 CDKN1C CDT1 CEP120 CEP290 CHST14 CHST3 CHSY1 CLCN5 CLCN7 COG1 COL10A1 COL11A1 COL11A2 COL1A1 COL1A2 COL2A1 COL9A1 COL9A2 COL9A3 COLEC11 COMP CREB3L1 CREBBP CRTAP CSPP1 CTSA CTSC CTSK CUL7 CYP27B1 CYP2R1 DDR2 DHCR24 DHCR7 DHODH DIS3L2 DLL3 DLL4 DLX3 DLX5 DMP1 DNMT3A DOCK6 DPAGT1 DPM1

Column: Data_Sheet_1.DOCX-0-DSPP
Caption: (Martin et al., 2019) was used to filter variants in known skeletal dysplasia genes (**Supplementary Table S1**)  Click here for additional data file
Genes (49): CCNQ DVL1 DVL3 DYM DYNC2H1 DYNC2LI1 EBP EED EFTUD2 EIF2AK3 ENPP1 EOGT ERF ESCO2 EVC EVC2 EXT1 EXT2 EXTL3 EZH2 FAM111A FAM20C FBN1 FBN2 FERMT3 FGF10 FGF16 FGF23 FGFR1 FGFR2 FGFR3 FIG4 FKBP10 FLNA FLNB FN1 FUCA1 FZD2 GALNS GALNT3 GDF5 GDF6 GHR GJA1 GLB1 GLI3 GNAS GNPAT TENT5A

Column: Data_Sheet_1.DOCX-0-GNPTAB
Caption: (Martin et al., 2019) was used to filter variants in known skeletal dysplasia genes (**Supplementary Table S1**)  Click here for additional data file
Genes (49): BPNT2 CILK1 GNPTG GNS GORAB GPC6 GSC GUSB HDAC8 HES7 HGSNAT HOXA13 HOXD13 HPGD HSPG2 IDH1 IDS IDUA IFIH1 IFITM5 IFT122 IFT140 IFT172 IFT43 IFT52 IFT80 IFT81 IHH IKBKG IL11RA IL1RN INPPL1 KAT6B KIAA0753 KIF22 KIF7 KMT2D LBR LEMD3 LIFR LMBR1 LMNA LMX1B LONP1 LPIN2 LRP4 LRP5 LTBP3 MAFB

Column: Data_Sheet_1.DOCX-0-MAN2B1
Caption: (Martin et al., 2019) was used to filter variants in known skeletal dysplasia genes (**Supplementary Table S1**)  Click here for additional data file
Genes (49): MAP3K7 MASP1 MATN3 MEGF8 MEOX1 MESP2 MGP MKKS MKS1 MMP13 MMP2 MNX1 MPDU1 MSX2 MYCN NAGLU NANS NBAS NEK1 NEU1 NF1 NFIX NIPBL NKX3-2 NLRP3 NOG NOTCH1 NOTCH2 NPTXR NSD1 NSDHL OBSL1 OFD1 ORC1 ORC4 ORC6 OSTM1 P3H1 P4HB PAPSS2 PAX3 PCNT PCYT1A PDE3A PDE4D PEX5 PEX7 PGM3 PHEX

Column: Data_Sheet_1.DOCX-0-PHGDH
Caption: (Martin et al., 2019) was used to filter variants in known skeletal dysplasia genes (**Supplementary Table S1**)  Click here for additional data file
Genes (47): PIGT PIGV PIK3C2A PIK3R1 PITX1 PLOD2 PLS3 POC1A POLR1A POLR1C POLR1D POP1 POR PPIB PRKAR1A PRMT7 PSAT1 PSPH PTDSS1 PTH1R PTHLH PTPN11 PUF60 PYCR1 RAB23 RAB33B RASGRP2 RBM8A RBPJ RECQL4 RFT1 ROR2 RPGRIP1L RPL13 RUNX2 SALL1 SALL4 SBDS SCARF2 SEC24D SERPINF1 SERPINH1 SETD2 SF3B4 SFRP4 SGSH SH3BP2

Column: Data_Sheet_1.DOCX-0-SH3PXD2B
Caption: (Martin et al., 2019) was used to filter variants in known skeletal dysplasia genes (**Supplementary Table S1**)  Click here for additional data file
Genes (49): DYNLT2B SHOX SKI SLC10A7 SLC17A5 SLC26A2 SLC29A3 SLC34A1 SLC34A3 SLC35C1 SLC35D1 SLC39A13 SLCO2A1 SMAD3 SMAD4 SMARCAL1 SMC1A SMC3 SMOC1 SNRPB SNX10 SOST SOX9 SP7 SPARC SUMF1 TALDO1 TAPT1 TBCE TBX15 TBX3 TBX4 TBX5 TBX6 TBXAS1 TCIRG1 TCOF1 TCTN2 TCTN3 TERT TGFB1 TGFB2 TGFBR2 TMCO1 TMEM165 TMEM216 TMEM231 TMEM38B TNFRSF11A

Column: Data_Sheet_1.DOCX-0-TNFRSF11B
Caption: (Martin et al., 2019) was used to filter variants in known skeletal dysplasia genes (**Supplementary Table S1**)  Click here for additional data file
Genes (29): CCN6 DYNC2I1 DYNC2I2 TNFSF11 TP63 TRAPPC2 TREM2 TRIP11 TRPS1 TRPV4 TRPV6 TTC21B TTC8 TWIST1 TYROBP VDR WDPCP WDR19 WDR35 WNT1 WNT10B WNT5A WNT7A XRCC4 XYLT1 XYLT2 YY1 ZMPSTE24 ZSWIM6

Column: Data_Sheet_1.DOCX-3-Gene
Caption: (Martin et al., 2019) was used to filter variants in known skeletal dysplasia genes (**Supplementary Table S1**)  Click here for additional data file
Genes (7): CANT1 DSPP FKBP10 NBAS NEK1 TBX5 TRIP11

Column: Data_Sheet_1.DOCX-4-Gene_A
Caption: (Martin et al., 2019) was used to filter variants in known skeletal dysplasia genes (**Supplementary Table S1**)  Click here for additional data file
Genes (6): FKBP10 GALNS NBAS NEK1 TBX5 TRIP11

Column: Data_Sheet_1.DOCX-4-Gene_B
Caption: (Martin et al., 2019) was used to filter variants in known skeletal dysplasia genes (**Supplementary Table S1**)  Click here for additional data file
Genes (6): DSPP GALNS NBAS NEK1 TBX5 TRIP11
